Paper: PMC10320295 (part 2 of 4)
Source: Rummagene, which extracts columns of genes from supplementary tables. Genes are given as human symbols even where the study used another organism, and not in the table's order.

Column: Table_1.xlsx-Supplementary_Table_2-Unnamed_4
Caption: After removing the duplicate genes, a total of 670 potential genes (FDR < 0.05, **Supplementary Table 1**)  Click here for additional data file
Genes (68): ABCA7, ABCF3, ACTR1B, APH1B, ARL17A, BPTF, CDK10, CEACAM19, CISD1, CPEB3, CPSF3, DNA2, DNAJC4, EARS2, EPHX2, ERC2, FAM180B, GIGYF1, GINM1, GOSR1, GTF2H1, HLA-DOA, HLA-DOB, HLA-DQA2, HSD3B7, HSPA4, ILRUN, ITGB1BP1, KAT8, KLHDC9, LAMTOR4, LRRC37A2, MAPK3, NDUFS2, NDUFS3, NEURL2, NKAIN2, NME8, PALB2, PGAP6, PLEKHA1, PPP1R37, PRKRIP1, PVRIG, RBBP5, SERPINB1, SETD1A, SIRPA, SIRPG, SLC25A16, SLC35G2, SPI1, SPPL2C, SSH2, STAG3, TRIM39, UFSP1, WDR81, XRCC3, YPEL3, ZKSCAN1, ZKSCAN3, ZKSCAN5, ZNF165, ZNF232, ZNF296, ZSCAN23, ZSCAN26

Column: Table_1.xlsx-Supplementary_Table_2-Unnamed_5
Caption: After removing the duplicate genes, a total of 670 potential genes (FDR < 0.05, **Supplementary Table 1**)  Click here for additional data file
Genes (67): ANXA11, APOC2, BAG5, BAG6, BIN1, BTNL2, CAMK2N2, CARF, CDK10, CISD1, CPSF3, CTSB, CTSH, CTSW, DEFB134, DMRTA2, DNA2, EGFR, EPHX2, FAM180B, FIBP, GAREM2, GOSR1, GRN, HLA-DQB1, HLA-DRA, HLA-DRB1, HSPA4, IL20RB, IQCK, KAT8, KNOP1, LAMTOR4, LRRC37A2, MAPK3, MARVELD3, MATK, MRPS18B, NDUFS2, NIPA2, NSF, PAGR1, PCDH1, PLEKHM1, PPP1R37, PRSS36, PVRIG, RBBP5, RNF40, SAA4, SFI1, SHARPIN, SHLD2, SLC25A11, SLC35G2, SNX32, SPDEF, SPPL2C, STAG3, SUN2, TEX14, WDR81, ZKSCAN3, ZKSCAN5, ZNF45, ZNF646, ZSCAN26

Column: Table_1.xlsx-Supplementary_Table_2-Unnamed_6
Caption: After removing the duplicate genes, a total of 670 potential genes (FDR < 0.05, **Supplementary Table 1**)  Click here for additional data file
Genes (63): ACSS2, ANKRD36, APOC1, ARHGAP27, ARL17A, BAG6, C1QTNF4, CBY1, CFAP119, CHRNE, CNPY4, CR1, CRHR1, CTSW, DCAF16, DNA2, ERBB2, FAM180B, FCER1G, GALNT6, GRN, HACD4, HLA-DOB, HLA-DQA2, HSD3B7, ILRUN, ITGB1BP1, KAT8, LACTB, LATS1, LRRC37A, LRRC37A2, MARVELD3, METTL25B, MICA, MTCH2, NDUFS2, NUSAP1, OOSP1, OSGIN2, PGAP6, PNRC2, POLR2E, PPP4C, PTPA, SAP30L, SFI1, SLC25A16, SLC39A13, SLC4A8, SNX32, SPPL2C, STYX, TCTN2, TMEM106B, TUBG2, UFSP1, VGF, VKORC1, ZKSCAN3, ZNF668, ZSCAN23, ZSCAN26

Column: Table_1.xlsx-Supplementary_Table_2-Unnamed_7
Caption: After removing the duplicate genes, a total of 670 potential genes (FDR < 0.05, **Supplementary Table 1**)  Click here for additional data file
Genes (69): ACE, APOC2, ARHGAP27, ARL17A, ASB14, ASPHD1, AZGP1, BTNL2, CAMK2N2, CDK10, CHRNE, CLU, CNPY4, CSTF1, CTSH, CTSW, DNA2, DNAJC4, EGFR, GABBR1, GALNT6, GIGYF1, GINM1, GRN, HLA-DOB, HLA-DQA2, HLA-DRA, HSD3B7, ITGB1BP1, KANSL1, KAT8, LATS1, LRRC37A, LRRC37A2, LRRFIP2, MICA, MTCH2, NEU1, NME8, NUSAP1, OARD1, OSGIN2, PLEKHM1, PPP4C, PTPA, PVRIG, RBBP5, RERE, RIN3, SHARPIN, SLC12A9, SLC25A16, SLC35G2, SLC39A13, SNX32, SPPL2C, STX4, SULT1A3, TBX6, TMEM81, TOP3A, TUBG2, WWP2, YPEL3, ZKSCAN5, ZNF232, ZNF296, ZSCAN26, ZSCAN31

Column: Table_1.xlsx-Supplementary_Table_2-Unnamed_8
Caption: After removing the duplicate genes, a total of 670 potential genes (FDR < 0.05, **Supplementary Table 1**)  Click here for additional data file
Genes (68): ALKBH5, AP4M1, APH1B, ARL17A, ARL17B, ASPHD1, BTNL2, C1QTNF4, CARF, CD2AP, CFAP119, CRHR1, CTSW, DDX54, DNA2, DNAH11, EFCAB5, FAM209B, FCER1G, FIBP, FNBP4, GALNT6, GJC3, GOSR1, HLA-DOB, HLA-DQA2, HSD3B7, HSPA4, ILRUN, INO80E, ITGB1BP1, KDELR3, KLC3, LACTB, LRRC37A2, LRRFIP2, MARVELD3, MICB, MYO15A, NUP43, OSGIN2, PGAP3, PGBD1, PRSS36, PVRIG, RBBP5, RERE, RGS5, SEMA4G, SHLD2, SIRPB1, SLC26A1, SLC39A13, SNRPD2, SNX32, STAG3, STYX, UFSP1, WNT3, XPNPEP3, YPEL3, ZKSCAN1, ZKSCAN3, ZNF232, ZNF283, ZSCAN16, ZSCAN21, ZSCAN26

Column: Table_1.xlsx-Supplementary_Table_2-Unnamed_9
Caption: After removing the duplicate genes, a total of 670 potential genes (FDR < 0.05, **Supplementary Table 1**)  Click here for additional data file
Genes (52): ALG3, ANXA11, AP4M1, ARL17A, ASPHD1, CDK10, CHRNE, CR1, CTSH, DCTN5, DNA2, FAM180B, FIBP, GALNT6, GTF2H1, HIRIP3, HLA-DOB, HLA-DQA2, HSD3B7, HSPA4, INO80E, ITGB1BP1, KAT8, KLC3, KNOP1, LRRC37A, MAPK3, MARK4, MARVELD3, MICB, MTCH2, NCAPG, NYAP1, PABPC1, PLEKHM1, PRSS36, PVR, PVRIG, RNF40, RPN2, SERPINB1, SFI1, SHARPIN, SIGLEC11, SLC12A9, SLC25A16, SLC26A1, SLX1A, STYX, ZKSCAN3, ZNF283, ZSCAN26

Column: Table_1.xlsx-Supplementary_Table_2-Unnamed_10
Caption: After removing the duplicate genes, a total of 670 potential genes (FDR < 0.05, **Supplementary Table 1**)  Click here for additional data file
Genes (84): ABCA7, ACOT1, AP4M1, APOC2, ARL17B, AZGP1, BEST3, BIN1, BTNL2, CCDC88B, CD2AP, CFAP119, CLN5, CLPTM1, CNIH4, CNPY4, CNTNAP1, CR1, CTDNEP1, CTSW, DNA2, DNAJC4, EARS2, ERCC2, FIBP, GALNT6, GEMIN7, GRN, H4C3, HLA-DOB, HLA-DQA2, HLA-DRA, HSPA4, ILRUN, INO80E, ITGB1BP1, KANSL1, KAT8, LACTB, LRRC37A, LRRC37A2, LRRFIP2, MARVELD3, MICA, MICB, MTCH2, NDUFS3, NECTIN2, ORAI3, PRSS36, PSMC3, PTPA, PVRIG, RNF40, RRP12, SCIMP, SEMA4G, SHARPIN, SLC25A16, SLC35G2, STAG3, STX4, SUPT4H1, TAT, TCTN2, TEKT4, TEX14, TMEM219, TRAPPC14, TRIM72, TUBG2, UFSP1, VKORC1, WDR48, WDR81, WNT3, XPNPEP3, YPEL3, ZNF296, ZNF45, ZSCAN23, ZSCAN26, ZSCAN9, ZYX

Column: Table_1.xlsx-Supplementary_Table_2-Unnamed_11
Caption: After removing the duplicate genes, a total of 670 potential genes (FDR < 0.05, **Supplementary Table 1**)  Click here for additional data file
Genes (62): AP4M1, APH1B, ASPHD1, BTNL2, CBY1, CEACAM19, CHRNE, CPSF3, CR1, CRIP2, CSTF1, CTSW, DNA2, DNAH11, DOC2A, EGFR, EPHX2, FAM180B, FIBP, GALNT6, GINM1, GPR17, GRN, GTF2H1, HLA-DOB, HLA-DQA2, IL20RB, IL34, ILRUN, INO80E, LACTB, LRRC37A2, MAF, MICB, MTCH2, NDUFAF6, NDUFS2, PAGR1, PLEKHM1, PNRC2, POLR2E, PSMC3, PTPA, PVRIG, RNF40, SCG2, SFI1, SLC25A16, SLC35G2, SLC39A13, SLC4A8, SNX32, SUPT4H1, TMEM163, TMEM219, TMEM254, TUBG2, UFSP1, ZNF232, ZNF45, ZNF646, ZSCAN26

Column: Table_1.xlsx-Supplementary_Table_2-Unnamed_12
Caption: After removing the duplicate genes, a total of 670 potential genes (FDR < 0.05, **Supplementary Table 1**)  Click here for additional data file
Genes (51): ANXA11, AP4M1, ARL17A, ASPHD1, BLZF1, BTNL2, C1QTNF4, CARF, CCDC25, CD33, CDK10, CEACAM19, CNPY4, CRHR1, CTSH, CTSW, DCAF7, DNA2, DNASE2B, EARS2, EPHX2, FIBP, GALNT6, GIGYF1, GOSR1, GRN, HLA-DOB, HLA-DQA2, INO80E, KAT8, LACTB, LRRC37A, METTL25B, MS4A4A, NCOA7, NDUFS2, NECTIN2, NME8, PGAP3, PNRC2, PVRIG, RGS5, SLC12A9, SLC35G2, SNX32, STYX, SUPT4H1, TNKS, ZNF232, ZNF45, ZSCAN26

Column: Table_1.xlsx-Supplementary_Table_2-Unnamed_13
Caption: After removing the duplicate genes, a total of 670 potential genes (FDR < 0.05, **Supplementary Table 1**)  Click here for additional data file
Genes (44): ASPHD1, ATP8B3, BIN1, BTNL2, CDK10, CHRNE, CNTNAP1, DCTN5, DNA2, EARS2, EXOSC1, FIBP, FRAT1, GEMIN7, GINM1, GTF2H1, HLA-DOB, HLA-DQA2, IDUA, IL20RB, KCNC2, KDELR3, LACTB, LATS1, LRRFIP2, MICA, MRPL43, MTCH2, PRSS35, RGS5, RITA1, RNF40, SERPINB1, SEZ6L2, SLC25A16, SNX31, SURF4, TAF6, TBX6, TEKT4, TEX14, YPEL3, ZKSCAN3, ZSCAN26

Column: Table_1.xlsx-Supplementary_Table_2-Unnamed_14; Table_1.xlsx-Supplementary_Table_2-Unnamed_17
Caption: After removing the duplicate genes, a total of 670 potential genes (FDR < 0.05, **Supplementary Table 1**)  Click here for additional data file
Genes (59): ADGRE1, APH1B, BCKDK, BTBD17, C17orf107, CCDC6, CCDC88B, CCNT2, CD33, CEACAM19, CELF1, CHD3, CHD4, CNIH4, CNN2, CYP3A5, DEPDC7, DRC10, DRC4, EPHX2, FAM209B, FCER1G, GAL3ST4, GDPGP1, GINM1, HLA-DQB2, ILRUN, INO80E, KAT8, LAMTOR4, LASP1NB, LAT2, LRRC37A, LRRC37A2, LRRFIP2, MDN1, MYBPC3, NDUFAF7, NDUFS2, NEURL4, NME8, PICALM, RAI1, RERE, RNF185, RSPO4, SAP30L, SIGLEC7, SLC24A4, SLC25A16, SLC26A1, SLC8B1, TAF6, TMT1A, TREML2, TRIM37, UBASH3B, WDR81, XPNPEP3

Column: Table_1.xlsx-Supplementary_Table_2-Unnamed_15
Caption: After removing the duplicate genes, a total of 670 potential genes (FDR < 0.05, **Supplementary Table 1**)  Click here for additional data file
Genes (321): ABCA7, ABCF3, ACE, ACOT1, ACSS2, ACTR1B, ADGRE1, ALG3, ALKBH5, ANKRD36, ANXA11, AP4M1, APH1B, APOC1, APOC2, APOC4, ARHGAP1, ARHGAP27, ARL17A, ARL17B, ASB14, ASPHD1, ATP8B3, AZGP1, BAG5, BAG6, BCKDK, BEST3, BIN1, BLZF1, BPTF, BTBD17, BTNL2, C17orf107, C1QTNF4, CAMK2N2, CARF, CASS4, CBY1, CCDC25, CCDC6, CCDC88B, CCNT2, CD2AP, CD33, CDK10, CEACAM19, CELF1, CFAP119, CHD3, CHD4, CHRNE, CISD1, CLN5, CLPTM1, CLU, CNIH4, CNN2, CNPY4, CNTNAP1, CPEB3, CPSF3, CR1, CRHR1, CRIP2, CSTF1, CTDNEP1, CTSB, CTSH, CTSW, CYP3A5, DCAF16, DCAF7, DCTN5, DDX54, DEFB134, DEPDC7, DMRTA2, DNA2, DNAH11, DNAJC4, DNASE2B, DOC2A, DRC10, DRC4, EARS2, EFCAB5, EGFR, EML2, EPHX2, ERBB2, ERC2, ERCC2, EXOSC1, FAM180B, FAM209B, FCER1G, FIBP, FNBP4, FRAT1, GABBR1, GAL3ST4, GALNT6, GAREM2, GDPGP1, GEMIN7, GGA2, GIGYF1, GINM1, GJC3, GOSR1, GPC2, GPC5, GPR17, GRN, GTF2H1, H4C3, HACD4, HIRIP3, HLA-A, HLA-DOA, HLA-DOB, HLA-DQA2, HLA-DQB1, HLA-DQB2, HLA-DRA, HLA-DRB1, HSD3B7, HSPA4, IBSP, ICA1L, IDUA, IL20RB, IL34, ILRUN, INO80E, IQCK, ITGB1BP1, KANSL1, KAT8, KCNC2, KDELR3, KLC3, KLHDC9, KNOP1, LACTB, LAMTOR4, LASP1NB, LAT2, LATS1, LIMK2, LIMS1, LRRC37A, LRRC37A2, LRRFIP2, MAF, MAPK3, MARK4, MARVELD3, MATK, MDN1, METTL25B, MICA, MICB, MRPL43, MRPS18B, MS4A4A, MTCH2, MYBPC3, MYO15A, NCAPG, NCOA7, NDUFAF6, NDUFAF7, NDUFS2, NDUFS3, NECTIN2, NEU1, NEURL2, NEURL4, NIPA2, NKAIN2, NME8, NR1H3, NSF, NUP43, NUSAP1, NYAP1, OARD1, OOSP1, ORAI3, OSGIN2, PABPC1, PAGR1, PALB2, PCDH1, PGAP3, PGAP6, PGBD1, PICALM, PLEKHA1, PLEKHM1, PNRC2, POLR2E, PPP1R14B, PPP1R37, PPP4C, PRKRIP1, PRSS35, PRSS36, PSMC3, PTPA, PVR, PVRIG, RAB8B, RAI1, RBBP5, REEP3, RERE, RGS5, RIN3, RITA1, RNF185, RNF40, RPN2, RRP12, RSPO4, SAA4, SAP30L, SCAND3, SCG2, SCIMP, SEMA4G, SERPINB1, SETD1A, SEZ6L2, SFI1, SH2D4B, SHARPIN, SHLD2, SIGLEC11, SIGLEC7, SIRPA, SIRPB1, SIRPG, SLC12A9, SLC24A4, SLC25A11, SLC25A16, SLC26A1, SLC35G2, SLC39A13, SLC4A8, SLC8B1, SLX1A, SNRPD2, SNX31, SNX32, SPDEF, SPI1, SPPL2C, SSH2, STAG3, STX4, STYX, SULT1A3, SUN2, SUPT4H1, SURF4, TAF6, TAT, TBX6, TCTN2, TEKT4, TEX14, TMEM106B, TMEM163, TMEM219, TMEM254, TMEM81, TMT1A, TNKS, TOP3A, TRAPPC14, TREML2, TRIM37, TRIM39, TRIM72, TUBG2, TWNK, UBASH3B, UFSP1, VGF, VKORC1, WDR12, WDR48, WDR81, WNT3, WWP2, XPNPEP3, XRCC3, YPEL3, ZKSCAN1, ZKSCAN3, ZKSCAN5, ZNF165, ZNF232, ZNF283, ZNF296, ZNF45, ZNF646, ZNF655, ZNF668, ZNF707, ZSCAN16, ZSCAN21, ZSCAN23, ZSCAN26, ZSCAN31, ZSCAN9, ZYX

Column: Table_1.xlsx-Supplementary_Table_2-Unnamed_16
Caption: After removing the duplicate genes, a total of 670 potential genes (FDR < 0.05, **Supplementary Table 1**)  Click here for additional data file
Genes (289): ABCA7, ABCF3, ACE, ACOT1, ACSS2, ACTR1B, ALG3, ALKBH5, ANKRD36, ANXA11, AP4M1, APH1B, APOC1, APOC2, APOC4, ARHGAP1, ARHGAP27, ARL17A, ARL17B, ASB14, ASPHD1, ATP8B3, AZGP1, BAG5, BAG6, BEST3, BIN1, BLZF1, BPTF, BTNL2, C1QTNF4, CAMK2N2, CARF, CASS4, CBY1, CCDC25, CCDC6, CCDC88B, CD2AP, CD33, CDK10, CEACAM19, CELF1, CFAP119, CHRNE, CISD1, CLN5, CLPTM1, CLU, CNIH4, CNPY4, CNTNAP1, CPEB3, CPSF3, CR1, CRHR1, CRIP2, CSTF1, CTDNEP1, CTSB, CTSH, CTSW, DCAF16, DCAF7, DCTN5, DDX54, DEFB134, DMRTA2, DNA2, DNAH11, DNAJC4, DNASE2B, DOC2A, EARS2, EFCAB5, EGFR, EML2, EPHX2, ERBB2, ERC2, ERCC2, EXOSC1, FAM180B, FAM209B, FCER1G, FIBP, FNBP4, FRAT1, GABBR1, GALNT6, GAREM2, GEMIN7, GGA2, GIGYF1, GINM1, GJC3, GOSR1, GPC2, GPC5, GPR17, GRN, GTF2H1, H4C3, HACD4, HIRIP3, HLA-A, HLA-DOA, HLA-DOB, HLA-DQA2, HLA-DQB1, HLA-DRA, HLA-DRB1, HSD3B7, HSPA4, IBSP, ICA1L, IDUA, IL20RB, IL34, ILRUN, INO80E, IQCK, ITGB1BP1, KANSL1, KAT8, KCNC2, KDELR3, KLC3, KLHDC9, KNOP1, LACTB, LAMTOR4, LATS1, LIMK2, LIMS1, LRRC37A, LRRC37A2, LRRFIP2, MAF, MAPK3, MARK4, MARVELD3, MATK, METTL25B, MICA, MICB, MRPL43, MRPS18B, MS4A4A, MTCH2, MYO15A, NCAPG, NCOA7, NDUFAF6, NDUFS2, NDUFS3, NECTIN2, NEU1, NEURL2, NIPA2, NKAIN2, NME8, NR1H3, NSF, NUP43, NUSAP1, NYAP1, OARD1, OOSP1, ORAI3, OSGIN2, PABPC1, PAGR1, PALB2, PCDH1, PGAP3, PGAP6, PGBD1, PLEKHA1, PLEKHM1, PNRC2, POLR2E, PPP1R14B, PPP1R37, PPP4C, PRKRIP1, PRSS35, PRSS36, PSMC3, PTPA, PVR, PVRIG, RAB8B, RBBP5, REEP3, RERE, RGS5, RIN3, RITA1, RNF40, RPN2, RRP12, SAA4, SAP30L, SCAND3, SCG2, SCIMP, SEMA4G, SERPINB1, SETD1A, SEZ6L2, SFI1, SH2D4B, SHARPIN, SHLD2, SIGLEC11, SIRPA, SIRPB1, SIRPG, SLC12A9, SLC25A11, SLC25A16, SLC26A1, SLC35G2, SLC39A13, SLC4A8, SLX1A, SNRPD2, SNX31, SNX32, SPDEF, SPI1, SPPL2C, SSH2, STAG3, STX4, STYX, SULT1A3, SUN2, SUPT4H1, SURF4, TAF6, TAT, TBX6, TCTN2, TEKT4, TEX14, TMEM106B, TMEM163, TMEM219, TMEM254, TMEM81, TNKS, TOP3A, TRAPPC14, TRIM39, TRIM72, TUBG2, TWNK, UFSP1, VGF, VKORC1, WDR12, WDR48, WDR81, WNT3, WWP2, XPNPEP3, XRCC3, YPEL3, ZKSCAN1, ZKSCAN3, ZKSCAN5, ZNF165, ZNF232, ZNF283, ZNF296, ZNF45, ZNF646, ZNF655, ZNF668, ZNF707, ZSCAN16, ZSCAN21, ZSCAN23, ZSCAN26, ZSCAN31, ZSCAN9, ZYX

Column: Table_1.xlsx-Supplementary_Table_5-Unnamed_1
Caption: After removing the duplicate genes, a total of 670 potential genes (FDR < 0.05, **Supplementary Table 1**)  Click here for additional data file
Genes (258): AGTR1, AKR1C4, ALDOB, ANK1, ANKRD1, AP4E1, APLNR, APOBEC3G, ARSJ, ATP11A, ATR, AVPR2, B4GALT6, BAIAP2L2, BGN, BICD2, BRCA1, CABP1, CACNA1E, CACNG3, CAMK1G, CCK, CCNB2, CD38, CD3D, CD44, CD72, CD79B, CITED1, CNOT4, CNR1, COL5A2, COMP, COMT, COPZ2, CR1, CREBBP, CSF2RA, CSPG5, CXCL5, CXCR2, CYP2D6, CYP3A4, CYP3A7, CYP3A7-CYP3A51P, CYP4F12, CYP4F2, CYP4F3, DHRS12, DIMT1, DMRT1, DUS4L, E2F5, EFNA4, ELAVL2, ELF3, ELF5, ELK3, EPB41, EPYC, ERF, ERG28, ERMAP, EXOC7, F2RL1, F2RL3, F9, FAHD2A, FAHD2B, FAM149B1, FAR2, FCN2, FGF20, FOXO4, FRMD4B, G3BP2, GAD1, GALR2, GATA3, GC, GCAT, GCK, GDAP1, GNGT1, GOT1, GPD2, GPR107, GPR22, GPRC5C, GRAP, GRIN1, GRM1, GTSE1, H3C11, HHLA2, HLA-DRB4, HNMT, HOXB1, HOXB9, HP, HPGD, HPR, HPSE2, IFIH1, IFNA8, IL9R, INCENP, INHBA, IQCK, ITFG1, ITGB1, ITGB3, JPH3, KANK3, KLK2, KLRB1, KYNU, LCAT, LGSN, LILRA4, LRAT, LRIT1, LRRN2, LTB4R, LTF, LTK, MAPRE3, MASP1, MBOAT7, MCTP1, MEOX2, MET, MIA2, MPV17, MRPS12, MUC1, MUC3A, MYCN, MYH7B, MYOM1, MYRF, NCAPH2, NEB, NEFL, NELL1, NEU3, NKTR, NPAT, NR5A2, NRIP2, NRXN1, NSD3, NUDC, NUP93, OGFOD3, ONECUT1, OVOL2, P2RY10, PARD6B, PAX3, PAX8, PBXIP1, PCDHGA8, PDC, PDCD6, PDE12, PER1, PGK1, PIK3R4, PLA2R1, PLCE1, PRAMEF10, PRKG1, PRLH, PSD4, PTAFR, PTPN1, PTPRN2, RAB27B, RAB3B, RAB7A, RABGAP1L, RAD21L1, RAD51B, RANBP17, RASSF8, RBL1, RBP3, RCAN3, RFK, RFPL1, RFX4, RFXAP, RIN3, RNASE1, RND2, RPL21, RPS4Y1, RUNX3, SAGE1, SAMD9, SCGB2A1, SELE, SF3A2, SFTPB, SGCD, SI, SLC16A5, SLC47A1, SLC4A7, SLFN12, SMARCA4, SNAP25, SORT1, SP110, SPAG11A, SPAG11B, SPATA31C2, SPRED2, SRD5A1, SSH3, SSX1, ST3GAL1, ST3GAL6, STMN2, SYN2, SYT1, SYT12, TAC1, TBL1X, TEAD3, TFDP3, TLL2, TMEM127, TMEM259, TNFRSF25, TNXB, TOB2, TOP3B, TRIM36, TRMO, TSPAN2, TTLL4, TTR, UMOD, UNC93A, USP9Y, VSNL1, WIF1, WWTR1, XYLT2, YKT6, YPEL1, YTHDC1, ZBTB7C, ZDHHC17, ZMYM5, ZNF155

Column: Table_1.xlsx-Supplementary_Table_5-Unnamed_2
Caption: After removing the duplicate genes, a total of 670 potential genes (FDR < 0.05, **Supplementary Table 1**)  Click here for additional data file
Genes (683): ABCB4, ACAD10, ACP1, ACSL6, ACTA2, ACTG2, ACVRL1, ADAM2, ADAM22, ADAM7, ADAMTS2, ADCY5, ADD2, ADGRE2, ADGRG6, ADGRL2, ADGRV1, ADIRF, ADRA2A, AFG2A, AGTR2, AHNAK, AKAIN1, ALDH1L2, ALG1, ALG10, ALG10B, ALKAL2, ALOX5, ALX3, AMBRA1, ANHX, ANK2, ANPEP, AP1S1, APOC1, AR, ARAP2, AREG, ARG1, ARHGAP31, ARHGAP45, ARHGEF11, ARK2N, ARMC9, ARRB1, ATP10B, ATP2B3, ATP4B, ATP6V0A2, ATP6V1C2, ATR, AVL9, B3GNT5, B4GALNT2, B4GALNT3, BARD1, BCAS4, BDKRB2, BMP2, BOD1L2, BRCA1, BRIP1, BTN3A2, BTNL9, C11orf24, C2, C22orf42, C3, CA14, CACUL1, CALCOCO2, CAMTA1, CAPN14, CAPN9, CAPS, CARD16, CARD6, CARMIL1, CARTPT, CASP1, CBR1, CCAR2, CCDC69, CCDC80, CCDC89, CCL15, CCN2, CCR2, CD24, CD58, CDC14A, CDC42SE2, CDH7, CDH8, CDH9, CDKAL1, CDKN1C, CDS2, CEMP1, CFAP61, CFAP91, CFAP96, CFTR, CHERP, CHML, CHRNB1, CHST6, CLEC3B, CLEC4G, CLEC7A, CLIP1, CLNK, CLRN1, CMYA5, CNBD1, CNGA1, CNKSR2, CNR1, CNTN1, CNTN5, COL4A1, COL4A3, COL5A2, COL9A1, COMMD9, COPS7B, CORIN, COX6A1, CP, CPS1, CREBBP, CRISP1, CSF3R, CSHL1, CTSC, CTSZ, CUL4B, CUX2, CXADR, CXCL12, CYP3A5, DAOA, DCLRE1C, DDAH2, DENND2A, DENND5B, DGKH, DLX5, DNAH1, DNAH17, DNAJB8, DNAJC24, DNM2, DOCK2, DOCK9, DOK6, DPH6, DRC2, DSEL, DST, DSTYK, DTL, DUS4L, DUSP16, E2F5, ECSCR, EDN1, EFCAB14, EGR4, EHD1, EIF4E3, EMC8, ENG, ENTPD5, EPHA1, EPHA8, EPSTI1, ERBB4, ERLIN1, ESYT2, ETNK1, EVC2, EXOSC7, FABP2, FAM110B, FAM13A, FAM153A, FAM194C, FAM234B, FAM9A, FANCA, FANCD2, FARP2, FARSB, FBLIM1, FBXO21, FBXO32, FBXO36, FCRLB, FFAR2, FGFR2, FGG, FHIP2A, FILIP1L, FLAD1, FMNL3, FMO5, FN1, FOLR2, FOXC1, FOXP2, FRMD3, FXYD2, FYB2, FZD7, GALK1, GARIN1B, GARIN4, GAS2L3, GATA4, GCLC, GIMAP1, GIMAP2, GIT2, GJA9, GLE1, GLIPR1, GNAO1, GNLY, GPATCH2L, GPR17, GPR22, GPR39, GPR55, GPX5, GRIA2, GRIK1, GRIPAP1, GRK2, GRPEL2, GTSE1, GUCA2B, H2AC14, H2AJ, H2BC5, H4C8, HDAC10, HDAC4, HDGFL3, HDLBP, HEATR1, HELZ2, HEMK1, HEY2, HGD, HJURP, HJV, HKDC1, HLA-C, HLA-DQB1, HMGA2, HNMT, HNRNPD, HPF1, HS3ST3A1, HSD17B1, HSF1, HSPB2, HTR2C, HTR3B, HUS1, HYDIN, IBA57, IFFO2, IFIH1, IFITM10, IFNLR1, IFT140, IGFBP7, IGSF9B, IKBIP, IL4, IPO11, IQCF1, IRS1, ITFG1, ITGA6, ITGB1, JAG1, KANK2, KCNH5, KCNJ3, KCTD11, KDM4C, KDM8, KIF1C, KIFC3, KIR2DL4, KLF14, KLHL7, KLK2, KLRD1, KMO, KRT13, KRT7, LAMC3, LCE2B, LCP2, LDLRAP1, LEPR, LEPROT, LHX9, LIMD1, LIN9, LMLN, LMNA, LMO4, LMOD1, LNX1, LPAR5, LRRC32, LRRC39, LRRC55, LRRFIP1, LRRN4, LST1, LTB4R, MAGI1, MAGIX, MALT1, MAP1LC3B2, MAP3K19, MAPK8IP3, MARF1, MAS1, MASP1, MAT2B, MATN1, MC4R, MCF2, MCM5, MCOLN3, MDM2, MECOM, METTL6, METTL8, MIDN, MMAA, MON2, MORN1, MOV10L1, MRNIP, MRS2, MS4A2, MS4A3, MS4A6E, MSANTD3-TMEFF1, MSI2, MTAP, MTIF3, MTMR3, MUC1, MUC2, MUC20, MVB12A, MXD4, MYCBP, MYCN, MYEOV, MYH1, MYH4, MYH8, MYL11, MYL9, MYO1B, MYOC, MYOF, MYOM1, MYOZ3, N4BP2L1, NAA30, NADSYN1, NAGS, NAIP, NCKAP1L, NDUFAF7, NFYA, NIT1, NLRC3, NLRP3, NOVA2, NPY2R, NR5A2, NR6A1, NTNG1, NUP58, NUP98, NXPH2, OARD1, ODAM, OGT, OPRK1, OR10A3, OR10A4, OR51E2, P2RY2, PABIR3, PABPC1L, PACSIN1, PADI4, PALS1, PAPPA, PARPBP, PCDH20, PCED1B, PDE4A, PDE9A, PDLIM3, PGR, PHACTR1, PHF12, PHF20, PHIP, PIAS2, PIGO, PIGX, PIK3C3, PKNOX2, PLCH1, PLEKHG3, PLN, PNOC, POLB, POLG, POLR3A, POLR3F, POSTN, POT1, POU2AF2, POU4F3, PPEF2, PPL, PPP1R12B, PPP1R14A, PRAMEF10, PRH1, PRKD3, PRPF38B, PRR4, PSMB1, PTGR3, PTK6, PTPN21, PTPN4, PTPRK, PYCARD, PYCR2, QKI, R3HCC1L, RAB38, RAB3B, RAC1, RAD51AP1, RAD51D, RAD52, RAPGEF6, RAPGEFL1, RASSF1, RBM48, RD3, RECK, RGS12, RGS5, RHEX, RIMS1, RIN3, RLIM, RLN1, RMDN2, RNASE6, RNASE7, RNF152, RORA, RORC, RPE, RPL10A, RRAD, RSPO2, RTKN, RUNX1, S100A6, S100A8, SARDH, SCAMP4, SCD, SCNN1G, SCUBE3, SEC22C, SEC24A, SEC31B, SELENOP, SEMA3E, SEMA6D, SERPINB13, SERPINB3, SH3RF2, SH3TC2, SHC1, SHKBP1, SHLD1, SIK3, SIM1, SIX3, SLC11A1, SLC12A6, SLC22A11, SLC22A2, SLC22A23, SLC25A42, SLC44A5, SLC60A1, SLC6A15, SLC7A1, SLC7A8, SLC9B2, SLCO1C1, SLF1, SLITRK3, SMAD6, SMARCA1, SMARCA4, SMC4, SMCO4, SMG6, SMIM31, SNCG, SNORC, SNX1, SNX24, SORBS2, SOX6, SP100, SP140L, SP3, SP8, SPATA13, SPATA31F1, SPATA33, SPPL2A, SPRING1, SPRR1B, SRSF5, ST18, ST3GAL3, ST8SIA4, STAM2, STAMBPL1, STARD5, STAU2, STK3, STK4, SULT4A1, SYNJ1, SYNJ2, TAAR9, TAF1A, TAGLN, TAS2R16, TAS2R41, TBC1D22B, TBC1D3, TBC1D3C, TBC1D3E, TBC1D3F, TBC1D3G, TBC1D3H, TBC1D3I, TBC1D3K, TBC1D3L, TBKBP1, TBX2, TBX5, TBXA2R, TBXAS1, TENT5A, TERB1, TERB2, TEX55, TFEB, TGFB1I1, THBS1, TIMM23, TIMM23B, TIMP4, TIRAP, TJP2, TLL2, TMC5, TMCC3, TMCO5A, TMEFF1, TMEM106A, TMEM158, TMEM165, TMEM176B, TMEM239, TMEM67, TMEM86A, TNFRSF10B, TNMD, TNRC6C, TOMM22, TOX, TOX2, TPX2, TRAF6, TRAT1, TRIM11, TRIM27, TRIM38, TRIM42, TRIP10, TRMT2B, TRNAU1AP, TRPM4, TSPAN15, TTC12, TTLL11, TUSC3, TXLNA, UACA, UBASH3B, UBE3B, UFL1, UMPS, UNC13A, UPB1, UTS2, VAMP1, VAV1, VAV3, VEGFC, VPS50, VWA3B, VWF, VXN, WDHD1, WDR1, WDR26, WFDC3, WFDC8, WNT16, WNT2B, WNT5A, WNT7A, WWC1, XYLT1, YIPF2, YJU2, ZBTB7A, ZC3H15, ZFP42, ZFPL1, ZFTRAF1, ZMYM2, ZNF230, ZNF273, ZNF346, ZNF384, ZNF385B, ZNF467, ZNF479, ZNF501, ZNF569, ZNF653, ZNF713, ZNF770, ZNF780A, ZNF780B, ZNF850, ZNF852, ZRANB2

Column: Table_1.xlsx-Supplementary_Table_5-Unnamed_3
Caption: After removing the duplicate genes, a total of 670 potential genes (FDR < 0.05, **Supplementary Table 1**)  Click here for additional data file
Genes (114): ADAMTS1, ADAMTS9, AKIRIN1, AMFR, ANKRD18A, ANP32E, APOLD1, ARHGAP5, ARPC4, ARPC4-TTLL3, ASF1A, ATP6AP2, ATP6V1C1, BGN, BNIP3, BTBD8, C11orf96, CA12, CADM2, CAPRIN1, CCNG2, CDC50A, CERCAM, CHURC1, CITED2, CLEC3B, CLIC5, CNTN1, COPS8, CXCL12, DCTN4, DNAJB1, DNAJB4, EIF2S3, ENO1, ENPP5, EXOC5, EXOSC7, FKBP5, FLT1, FOLH1, GABRA2, GBP3, GCH1, GFM2, GHITM, GLUL, GNA14, GSTT1, HACD3, HOPX, HSP90AB1, HSPA13, HSPA1A, HSPA1B, HSPA1L, HSPA4L, HSPA8, IDH3A, KLF2, LAPTM4B, LIN7C, MATR3, MBNL1, MBNL2, MOXD1, MRO, NDRG2, NNT, NPIPA5, NPIPB11, NPIPB3, NPIPB4, NPIPB5, NRAS, NRP1, NUDT21, PAFAH1B1, PDK4, PGK1, PODXL, PPID, PREPL, PRNP, PSPH, PTGR1, PTP4A1, RAB1A, RAB5A, RAB8B, RANBP3L, RERG, RHEB, RHOBTB3, RLIG1, RORB, SAR1A, SCAMP1, SCD5, SCOC, SELENOT, SIK1, SLC2A3, SLC5A6, STIP1, TAF9B, TMED2, TMEM230, TMEM245, TOB1, VXN, YTHDF3, ZNF718, ZNF880

Column: Table_1.xlsx-Supplementary_Table_5-Unnamed_6
Caption: After removing the duplicate genes, a total of 670 potential genes (FDR < 0.05, **Supplementary Table 1**)  Click here for additional data file
Genes (53): AKAP5, ANO3, ANXA1, CACNG3, CP, ELAVL4, ENC1, EPHA4, GABRA1, GABRA3, GABRG2, GAGE10, GAGE12C, GAGE12D, GAGE12E, GAGE12F, GAGE12G, GAGE12H, GAGE12J, GAGE13, GAGE2A, GAGE2C, GAGE2E, GAGE6, GAGE8, GRIN2B, HCN1, HPCA, HTR2A, INA, MET, NCALD, NEUROD6, NPTX2, NRSN1, OR14I1, PAK1, PCSK1, PHF24, PRKCB, PVALB, RAB15, RAB27B, RGS4, RPH3A, SERPINI1, SV2B, SVOP, SYT13, TAFA1, TAGLN3, VWC2L, WIF1

Column: Table_1.xlsx-Supplementary_Table_5-Unnamed_7
Caption: After removing the duplicate genes, a total of 670 potential genes (FDR < 0.05, **Supplementary Table 1**)  Click here for additional data file
Genes (383): AADACL4, ABI3BP, ABL2, ACE2, ACER2, ACKR1, ADAM12, ADAMTS12, ADAMTS4, ADAMTS9, ADAMTSL1, ADGRE2, ADGRG1, ADM, ADRA2B, AGFG2, AGT, AIFM3, AKAP14, AKR7A3, ALOX15B, ALPL, ANGPTL4, ANKRD1, ANKRD45, APOA1, APOBEC4, APOC2, AQP9, ARG1, ARMC12, ART3, ATP8A2, BACE2, BAG3, BCL2A1, BCL2L1, BCL3, BCL6, BDKRB2, BEST1, BEST3, BMP5, BNIPL, BPI, BRCA2, BROX, BRSK2, C14orf39, C16orf89, C1orf162, C1orf21, C2CD4B, C6orf58, C8orf89, CALB1, CALCA, CASP5, CBLN4, CCBE1, CCDC169, CCDC170, CCL20, CCL26, CCNA2, CCND3, CCT6B, CD163, CD1C, CD200R1, CD300E, CD300LG, CD36, CD80, CDC50B, CDNF, CEACAM8, CELF3, CELSR3, CFAP47, CFAP57, CHODL, CHP2, CHRDL2, CHRM2, CHRNA3, CHRNA5, CLEC3A, CLEC4D, CLEC4E, CLEC5A, CNGB3, CNTLN, COL10A1, COL28A1, COLQ, COXFA4L3, CPA3, CPA4, CRHBP, CRISP2, CRISP3, CRISPLD2, CSF3, CTSG, CTXN3, CXCL1, CXCL6, CXCL8, CYP27B1, DCSTAMP, DEDD2, DEFA4, DEFB1, DIO2, DMP1, DNA2, DNAJA4, DNAJB1, DNAJC12, DRAM1, DTX1, EFCAB3, EGFL6, EIF2A, ELL2, EML5, ENPP6, EPHA3, ERC1, EREG, FAM20C, FBLN1, FBXO32, FCN3, FERMT1, FGL2, FJX1, FKBP5, FMO1, FOSL1, FOSL2, FPR1, FPR2, FREM1, FTH1, G0S2, GALNT15, GBP6, GLRX, GNGT1, GPR4, GPR84, GPRC5A, HAMP, HDC, HILPDA, HK2, HLA-DRB4, HLA-DRB5, HMGCLL1, HMOX1, HSPA6, IBSP, IGFBP1, IGSF1, IL17RA, IL18R1, IL18RAP, IL1R2, IL27RA, IL33R, IL4R, IL6, INHBB, IRAK3, IRF7, ISM1, ITGA5, ITLN1, ITPK1, ITPRIP, JCHAIN, KANK4, KCNE4, KCNJ14, KCNJ15, KCNU1, KDM8, KIAA1210, KLHL27, KLHL6, LCN10, LDHA, LHCGR, LIF, LILRA5, LILRA6, LILRB3, LINGO2, LIPG, LONRF3, LOX, LPAR3, LPAR4, LRG1, LRIT3, LRP1B, LRRC25, LSMEM1, LYG1, LYPLAL1, LYRM9, MCEMP1, MDH1B, MEDAG, MEOX2, MFAP3, MIA2, MLKL, MME, MMP1, MMP3, MPEG1, MRLN, MS4A2, MT1A, MT1X, MT2A, MXD1, MYC, NAALAD2, NAGLU, NAMPT, NAT2, NELL1, NF1, NFIL3, NHLH1, NKX3-1, NNMT, NPNT, NPR3, NPTX2, NPY2R, NRG1, OGN, OLAH, OSMR, OXTR, P2RY12, P2RY14, PACRGL, PCDH7, PCK1, PCSK1, PDE10A, PHF14, PITPNM2, PLA2G2A, PLEKHG1, PLIN2, PLOD2, PMFBP1, PNLDC1, PNP, PPBP, PPP1R15A, PPP1R42, PRND, PRSS35, PTGFR, PTN, PTPRR, PTX3, RARRES1, RASL10B, RINL, RND1, RND3, RNF24, RPE65, RPL27A, RSPO3, RUNX1, SCD, SEMA6B, SERPINA1, SERPINA3, SERPINB8, SERPINE1, SERPINH1, SFRP2, SFRP4, SGCD, SGK1, SIGLEC10, SIGLEC5, SIGLEC9, SIRAL2, SLAMF8, SLC11A1, SLC12A1, SLC14A1, SLC14A2, SLC16A3, SLC17A8, SLC1A1, SLC26A2, SLC26A7, SLC38A4, SLC43A2, SLC4A5, SLC4A8, SLC52A3, SLC5A5, SLC7A1, SLC7A9, SLC9C2, SLCO4A1, SLPI, SMIM24, SMTNL2, SNAI1, SOCS3, SOD2, SOHLH2, SPACDR, SPAG16, SPAG8, SPEF2, SPHK1, SPINK8, SPP1, SPRY4, SRRM5, ST3GAL1, ST6GAL2, STAC2, STC1, STC2, STX11, SULT1B1, SULT2A1, TAFA1, TCF21, TCL1B, TDRD9, TEX15, TFPI2, TG, TGM2, THBS1, THNSL1, THSD4, TIMP1, TLR8, TMPRSS3, TNFAIP3, TNFAIP6, TNFRSF10D, TNFRSF11B, TOX3, TRDN, TRIM29, TRPC4, TRPC6, TTK, TUBAL3, UNC13A, UNC5D, VDR, VIPR2, VSIR, WDR55, WNT9A, WSCD1, ZBTB16, ZFAND2A, ZNF385D, ZNF761, ZSCAN4, ZSWIM4

Column: Table_1.xlsx-Supplementary_Table_5-Unnamed_8
Caption: After removing the duplicate genes, a total of 670 potential genes (FDR < 0.05, **Supplementary Table 1**)  Click here for additional data file
Genes (136): ABCC4, ACKR3, ADRA1A, AEBP1, AHNAK, ANTXR1, ANXA1, ANXA4, APLNR, ARMC3, ARRDC4, ASPHD1, BBOX1, BCAS1, C1QTNF5, C1S, C4B, CALML4, CAPSL, CARNS1, CCL2, CD24, CD36, CD44, CFAP144, CFAP206, CFAP43, CFAP53, CFAP95, CGNL1, CLIC6, COLEC12, CPLX1, CPT1A, CPVL, DAW1, DCDC2, DIRAS2, DNAI4, DNALI1, DOCK8, DSG2, DYNLRB2, ECHDC3, EFEMP1, EFHC2, EHF, ELAVL4, EPCIP, ERBB2, EYA4, EZR, F5, FAT1, FBLN1, FOS, FSTL1, GABRB2, GABRG1, GEM, GJA1, GOLIM4, GPNMB, HADH, HOATZ, ID4, IGDCC4, INS-IGF2, IQGAP2, ITGA6, ITGB4, ITGB5, KCNS1, KCNT1, KLF4, LRATD2, MAP3K19, MBP, MERTK, MFRP, MNS1, MOBP, MSX1, NDNF, NEFL, NEFM, NPM2, NUP62CL, NWD1, OPLAH, OR2M3, PANX2, PAPLN, PAQR6, PIRT, PPIC, PRODH, PTPN13, RAB11FIP1, RASSF9, RBM47, ROR2, RSPH4A, SERPINA3, SFRP1, SFRP2, SFRP4, SLC16A10, SLC16A9, SLC39A12, SLC40A1, SLC7A2, SLCO1C1, SNTB1, SPAG8, SPARC, SPATA18, SSPN, STMN2, SYTL4, TACC1, TAGLN3, TBR1, TMEM47, TMEM64, TNFRSF11B, TP53INP2, TRPM3, TSPAN6, TTR, TYRP1, VCAM1, VSNL1, WFIKKN2, YAP1, ZMYND10

Column: Table_1.xlsx-Supplementary_Table_5-Unnamed_10
Caption: After removing the duplicate genes, a total of 670 potential genes (FDR < 0.05, **Supplementary Table 1**)  Click here for additional data file
Genes (5): AEBP1, IL33R, INS-IGF2, KLF4, MGP
